Paper: PMC9271007
Gene lists read by software from the paper's tables and supplementary files (Rummagene). Names were converted to human gene symbols, whatever the organism studied; row order is not kept.

Column: ECAM2022-9152201.nxml--Gene_names
Caption: considered to be the main target points for the anti-COVID-19 by the andrographolide drugs (**Table 2**)  The top 20 genes for the degree valueAKT1TP53TNFIL6CASP3VEGFASTAT3JUNFN1MMP9MAPK3HIF1ACDH1PPARGHSP90AA1CCL2CXCL8MMP2CATFOS
Genes (93): FURIN, MAPK9, HNRNPA1, RB1, VCAM1, KEAP1, GCLC, AKT3, CTSL, ANO6, TIMP1, EIF4A1, CAT, PPARG, CANX, PPIA, DDC, CCL2, CYP3A4, FASN, FASLG, MMP2, FLT1, C3, AAK1, TGFB1, MAPK8, CCN2, PIKFYVE, ATF2, IL6, MAPK10, AKT2, EZH2, MAP2K7, AXL, CASP3, CISH, TMPRSS2, HIF1A, VIM, CLEC4M, HSP90AA1, S100A4, PDE5A, BSG, PGA5, CXCL2, HMOX1, C5, TP53, MMP9, GSK3B, FN1, SERPINE1, KDR, EEF1A1, GPT, ADAM17, CDH1, BCL2, MAPK3, VEGFA, CYP2C9, SPP1, GUK1, SOD1, CXCL8, CAV2, STAT3, HP, ABL2, CASP8, CYP1A2, ACE2, SIGMAR1, EDN1, GSR, JUN, BID, TNF, AKT1, KRT5, PECAM1, ELANE, MPO, CDK4, RAF1, FOS, DHODH, FAS, NFE2L2, MAPK1

Column: ECAM2022-9152201.nxml--Target_gene
Genes (20): TNF, MMP2, MAPK3, CCL2, FOS, CASP3, TP53, PPARG, IL6, HIF1A, FN1, CXCL8, CAT, CDH1, AKT1, HSP90AA1, MMP9, JUN, VEGFA, STAT3
